Source: Rummagene, which extracts columns of genes from supplementary tables. Genes are given as human symbols even where the study used another organism, and not in the table's order.

Genes (8): ITGA2B, CGA, FBN2, GLS, TBX1, GUCY2C, GGCT, GCA
Column: viruses-13-01676.nxml--Codon_Change
Caption: All serine and leucine codons within the selected sequence were modified as listed in **Table 1**  Mutations under immune selection pressureTGAGGCTGGGACAGGGCAACCCCAACTTAGGCCCGATAAGTA

Paper: PMC8473201
